Paper: PMC13582598
Gene lists read by software from the paper's tables and supplementary files (Rummagene). Names were converted to human gene symbols, whatever the organism studied; row order is not kept.

Column: DataSheet1.csv--LMRGs
Genes (742): DEGS1 ARSI TIAM2 PON1 EP300 ACP6 MED19 HSD11B2 ORMDL3 FABP4 PRXL2B ELOVL5 HMGCS1 MED21 NSDHL PLEKHA3 CBR1 PLA2R1 CYP4F8 ABCB11 SAR1B GGT1 ABHD3 ABHD5 BDH1 INPP4A TMEM86B CYP17A1 PLD3 KPNB1 SGPL1 PTGR2 MIGA2 BDH2 PNPLA6 CRLS1 SLC27A5 OSBPL10 DGAT2L6 CYP1A2 SLC27A3 NEU3 DPEP2 PNPLA7 PNPLA8 ACOT1 OSBPL9 SCD5 NEU1 TIPE3 GPAM RAN CYP21A2 DGAT1 ABHD4 ECI1 SCAP CAV1 ACBD5 MTMR6 DPEP3 GBA1 NEU2 GC HSD3B1 CDS1 MCEE CREBBP MED13L PLAAT5 HSD17B11 ANGPTL4 PTPMT1 GDPD1 ELOVL3 CSNK2B ARSB SREBF2 LHB MTMR8 NCOR2 PLAAT2 SMPD4 INPP5K CPT1A ACSL6 APOA5 SLC25A17 GPS2 MED16 AKR1B1 FDX2 TIPE1 DHCR24 SRD5A2 CYP2U1 MTMR12 PRKD2 ACSM6 ESYT2 MED24 ARSF FIG4 FASN CYP4F22 PEX11A ACAT1 HSD17B14 OSBPL6 MED12 NFYB PLA1A ACSL4 RXRB MED7 AGPAT2 PI4KB SPHK2 INPP5J MED17 CHKB NFYA SAMD8 UBE2I PLB1 PLEKHA1 PPP1CC PLA2G10 PCTP PITPNM2 ETNK1 SLCO1A2 AACS ORMDL1 DECR2 AKR1D1 CUBN TAFAZZIN PLA2G2A TSPO MTMR14 HMGCLL1 PPP1CB PIP5K1A PTDSS1 MTMR3 PPP1CA AGPAT3 CYP4F3 OSBPL7 HPGDS PSAP PLPP1 OSBPL3 CRAT MTMR9 HMGCS2 PIK3CB CERS5 ANKRD1 ALOX5 ELOVL7 ALPI CHPT1 DHCR7 HSD17B8 PTGES3 ASAH1 PTGES2 CIDEC NCOR1 NEU4 DECR1 AKR1C1 ARSL PLD1 LPIN3 RAB4A PECR PRKAA2 PLIN1 FABP2 SYNJ2 PPT1 ELOVL4 HACD1 TBL1X CPNE6 GPD2 MED15 UGT8 SLC44A1 ECHS1 AGMO ARF3 PON3 ACADS PLA2G4C CDIPT AHR ACAA1 CH25H MBTPS2 CERS3 ACSM3 DPEP1 SRD5A1 DEGS2 MED8 MCAT MTMR1 PIP4P1 PTDSS2 PLA2G4F CYP46A1 MED11 ACADL SREBF1 LIPI TGS1 CERS2 BMAL1 ALB MORC2 OSBPL2 LIPH CYP4B1 NPAS2 LPIN2 MOGAT2 TBXAS1 CYP1A1 PPARGC1B MED30 PTGDS ACOT4 RAB14 ORMDL2 GPX1 GGT5 HADH CYP4F2 STARD10 MOGAT1 GBA2 FAAH SYNJ1 MED13 CHD9 PPARG SBF2 GNPAT CYP8B1 PCCB CYP2C8 ACAD11 ACOX2 AGPAT1 IDI1 NDUFAB1 MBOAT1 FABP3 ALOX5AP HACL1 HELZ2 ACACB ACER3 PIKFYVE THEM5 PITPNB CYP51A1 ACER1 LPCAT2 ARV1 AKR1B15 SPNS2 PLA2G2D CPNE7 MED25 AKR1C3 FAAH2 MID1IP1 AGPAT5 HADHB VDR PLEKHA4 PIK3R2 PIK3CA PLA2G5 GRHL1 PI4KA ALDH3B1 SLC27A2 THRSP ACOT12 SIN3B PTEN PIK3C2G APOA2 ESRRA CYP27B1 MED4 TPTE2 GK3 CERT1 HEXA MVD ENPP7 SMPD2 RUFY1 SLC51A ACOX1 SPTLC2 INSIG2 ACBD6 EHHADH BMX PGS1 PLAAT3 TNFAIP8 SEC23A OSBPL1A LPIN1 MAPKAPK2 SUMF1 RGL1 SRD5A3 CYP39A1 SP1 VAPA FABP9 AKR1C2 SLC44A5 SPTSSB INPPL1 PIP4K2A PEMT CHKA PITPNM1 NR1H4 IDI2 PIP5K1C PRKACG PCYT1A ARSA TXNRD1 ARSG CYP11B2 CEPT1 SEC24D HSD11B1 SGPP1 NCOA2 TPTE SLC10A1 GDPD3 CDK8 ACBD7 MTMR4 SUMO2 ALOX15B KDSR GLA CYP7A1 MMAA PLAAT1 ECI2 FADS1 FHL2 HMGCR SLCO1B1 FABP7 B4GALNT1 FDPS ELOVL1 FITM2 SCP2 GLIPR1 STARD3 ARSK PLA2G1B CPTP HACD4 HEXB PPT2 DBI VAPB ACAA2 TECR LBR PNPLA4 LIPE THRAP3 OSBPL8 FDXR NFYC LSS ABCD1 GALC OCRL MOGAT3 ACSS3 AHRR THEM4 ABCC3 NCOA1 PIK3R4 UGCG CD36 HSD17B13 CPNE1 PLAAT4 SLCO1B3 STARD4 CPT1B SPTLC1 CERS4 PLA2G4A ABCB4 HPGD CYP11B1 PLBD1 SPTLC3 G0S2 SMPD1 FITM1 PCYT1B FDX1 CYP2E1 PTGR1 ALOX15 DDHD2 PLA2G3 CBR4 STARD6 GPX2 PLA2G4B INPP5F PLD6 SLC25A20 PLA2G6 AGK CHAT PNPLA3 PIK3R1 CYP2J2 PIK3C2A CLOCK ACLY MED22 MED14 CGA HSD17B1 INPP5D CYP4F11 MED9 TNFRSF21 SC5D PIK3R3 GPD1L RAB5A ENPP6 DHRS7B ARSD MED10 CYP2C9 GSTM4 PLA2G2E AGPS PPARD ACOX3 FAM120B GPAT2 MBTPS1 HSD17B4 SELENOI ESYT3 ARSJ LPCAT4 ME1 B3GALNT1 TBL1XR1 PRKD3 FADS2 SIN3A PITPNM3 PIAS4 ELOVL2 TRIB3 ACOXL SPHK1 ACADM PLEKHA5 ABCA1 ACSBG1 OXCT2 SACM1L MED31 PRKAG2 SBF1 PIP4K2B PIK3R6 GPAT4 SLC10A2 SMARCD3 PCCA CYP1B1 ALOX12 PIK3C2B NCOA3 FAR1 VAC14 CERS1 ETNK2 SUMF2 INSIG1 ARNT PLA2G15 ASAH2 CYP2D6 MGLL HSD3B2 GDE1 PLPP3 PLEKHA2 ACSF2 ACOT7 STS ACOT9 ACSL1 PCYT2 FABP1 UGT1A9 SGMS1 TECRL GLB1L ALAS1 PLEKHA6 PRKAB2 SEC24C FABP6 PLA2G2F PNPLA2 PIK3CG PLD4 SLC25A1 MED23 MBOAT2 SQLE MTF1 CYP24A1 OSBP GLTP PTGS1 ETNPPL AWAT2 TM7SF2 ACADVL SGPP2 MED28 PPARGC1A PLPP2 ELOVL6 GPCPD1 BCHE LPCAT3 SERPINA6 ACHE CYP11A1 MTM1 LRP2 EPHX2 ALOX12B CYP19A1 PPARA PIK3R5 HSD17B7 SLC44A2 ESYT1 HSD17B2 ACOT2 MED29 GK AGT PIK3C3 CDS2 ACSBG2 GDPD5 AGPAT4 ACAT2 SLC44A3 INPP4B LTA4H NUDT19 CYP3A4 RXRA PLA2G4D CSNK1G2 MED1 PRKACB SMPD3 GLB1 BAAT ACOT13 AWAT1 SEC24A INPP5E ACER2 HADHA PTGIS OXCT1 MED6 TIPE2 PIK3CD ABCC1 PRKD1 PLA2G4E HSD17B3 PIP4K2C MED20 PTGS2 ALDH3B2 MIGA1 GPX4 NUDT7 HMGCL CTSA PLD2 GPAT3 PHYH SCD FABP12 HSD17B12 CCNC CYP7B1 HSD3B7 OSBPL5 HILPDA CYP4A11 MBOAT7 FA2H NCOA6 MLYCD APOA1 DDHD1 CYP2R1 PPM1L STARD5 CSNK2A2 ACOT11 ACAD10 CIDEA FAR2 PI4K2A STARD7 ARSH MED27 PLA2G12A ALDH3A2 HTD2 SPTSSA ALOXE3 NR1H3 AMACR AKR1C4 CERS6 CROT PNPLA5 HDAC3 PLIN3 GM2A CYP2C19 HACD3 FABP5 SULT2A1 ARNT2 NR1D1 PMVK MTMR10 POMC LPGAT1 PHOSPHO1 LPCAT1 LCLAT1 MTMR7 MECR SLC22A5 PISD SLC44A4 PLEKHA8 LGMN GGPS1 TSPOAP1 PLIN2 STARD3NL SGMS2 FDFT1 CYP27A1 ACOT6 CSNK2A1 MTMR2 GK2 ACSF3 MVK LTC4S ACOT8 MSMO1 MFSD2A ACBD4 CPT2 NRF1 RORA CPNE3 OLAH PTPN13 PTGES PIP5K1B MED18 CARM1 HAO2 PON2 PRKACA PI4K2B SLC51B NR1H2 CERK HACD2 MMUT ARF1 ACSL5 PLPP6 CYP4A22 SLC27A1 DGAT2 SEC24B ACSL3 STAR ACACA CDK19 EBP GPD1 MED26

Column: DataSheet5.csv--gene
Genes (1177): MRPL12 SLIRP FBP1 SLC25A39 EIF3H TMBIM1 ALOX5AP CLEC4E CWC15 DSTN ITGAX IFI30 ETV5 RAD23A EIF4EBP1 SMIM30 SLC35B2 TFPI FTH1 PABPC1 MRPS12 NFE2L1 MRPS34 LAMTOR5 BCL7C LGALS3BP MRPL57 CHD1 SH2D2A TMT1B EEF1A1 RPL37 SNX10 PSMB2 RPS9 EIF3E JOSD2 MT1X KLRB1 CACYBP ATP6V1A RAB5IF CMBL BCHE ADAM9 CCND1 RHEB CD59 PSMC2 ELOB SPG21 KLF4 TPI1 ADM POLR2K COA5 COA4 SNAPC1 ATF5 RPL6 EMC6 RGS2 CAVIN2 SOD2 CD40 SLC16A3 DDIT4 CTSL LILRB4 AHSG CFP INSIG2 CIAO2B HSD3B7 CLN5 UVRAG H2AJ PRXL2A ARG1 GTF3C6 CETP RTN4 CHID1 ZNHIT1 HCLS1 SDHC POLR2J KRT8 S1PR5 S100A4 GPX2 LBP LMAN1 SSBP1 DYNLT3 RPS27 POU2F2 CLTA TACO1 RPL17 RPL9 SERPIND1 SYTL3 NDUFA1 ATP5PF VTI1B COMMD4 SLC39A1 TXN MCRIP2 TMEM140 PSMA7 PSMC3 RPS7 CRIP2 BEX3 RPS3 TNFRSF12A SCP2 ACAT2 GZMK AGXT RPL29 CCL20 IGFBP4 PCLAF PRDX3 GUK1 GCAT F10 NDUFA6 FGA PRF1 SLC25A6 CLPTM1 SELENOS FOLR2 ZDHHC12 SERPINC1 MEA1 ATP5IF1 MRPL14 CDK4 TIMP2 HLA-DQA2 DNAJB6 BLVRB CHCHD1 CIAO2A MYL9 FAM174C TRH FCGR2A XCL2 HDAC9 CAVIN3 PIN1 CUTA H3-5 ALDH1L1 RAB13 VPS25 TKT RPL13A FABP1 APCS HLA-DQB1 COXFA4 FCN3 CALR C1QB SELENOW GPC3 OCIAD2 UBL5 COPZ1 CLIC4 ATP5PD GBA1 PSMB6 DNASE1L3 EZR PSMD7 GABARAPL1 PLA2G4C IL32 DAD1 CCL4L2 ABCA1 TNF RPL31 EGLN3 IL2RB MDH1 CSTB RPL12 FABP5 ARLN SDCBP MARCKS SELENOT SMPDL3A CTSF DHRS3 ZFP36 CHCHD2 PLG CD160 ATP5MC1 TMEM208 RPL11 UQCRQ GPAT3 DCXR NDUFC2 MPP1 COMT ADAP2 CEP15 BCAM PNKD NDUFB7 LAMTOR2 EGFL7 CHMP1B ASGR1 RPS29 RCAN1 MTCH2 SEPTIN6 VKORC1 CPVL RPS21 PRAP1 SERPINA1 LSM4 CORO1C AP1S1 GADD45GIP1 CLEC10A GATM GM2A AXL S100A16 HRG CTSS C2 PTPRC AKR1A1 MCUR1 ARPC2 PLAC8 GTF2H5 EEF2 SRP9 TM7SF2 GBP1 UBE2D1 GPX3 PGRMC1 ECHS1 SET BLOC1S1 MT-ATP6 HSPA6 ORM1 TM4SF4 RPS15A CD55 CINP KMT2E SELENOM AKR1B10 TMEM147 PTPRE SORD HCST CKS1B PLD3 SRD5A3 TM4SF19 RPL18 NAMPT NOPCHAP1 NUPR1 CD24 ANGPTL3 ADI1 FKBP3 PTGES3 PTPMT1 DBI RAC1 RARRES2 CEBPD LAPTM4B FGFBP2 STK4 CLPP CYSTM1 ANXA4 CREM LGALS2 TUBB2A MMAB LDHA HMGCL PDZD11 RPL27A ATP5ME HCFC1R1 CORO1A FGL1 CLDN3 TSPO ENPP2 RPL35 EEF1B2 CIRBP MRPL43 AKAP13 RPL36A STAT4 MYL6 TPM3 RPL41 TXNDC17 LSM3 VIM FCN2 RPL30 ROMO1 CCDC167 ZCRB1 CPB2 NDUFAF8 MIDN CD8A NUDCD2 CD1C SH3BGRL3 NDUFC1 HNMT RNF181 PARK7 CYTIP NOP10 WDR45B FMNL1 RIPOR2 GPR65 MED31 ATP5MK MMP9 IFITM1 RPL7A NDUFAB1 SAE1 PRDX4 NOL7 FAM133B ANTKMT PPP1R16A SEC61G RPS11 PSMB5 H2AC6 HINT1 MRPL51 TNFAIP8 FBXO7 ECI2 MMP14 P4HA1 UQCR11 ATP6AP2 CFB HLA-DPA1 GZMH COX7A2 ATP1B3 NEK6 DTYMK ISG20 RPL35A GZMM MORF4L1 IER3IP1 ALB SERPINH1 TMEM98 REEP5 CALM1 CEBPA DNPH1 SERPINA5 C1orf162 FYN POLR2F NFKBIA CD164 ARL2 RPL10A LMNA POLR1F ATOX1 IGFBP1 PRDX5 STMN1 TMED9 CNRIP1 TMEM219 F2 RILPL2 GLUL UBE2C CLU ERG28 HOMER3 CD302 RAB7A GC MRPS23 SCPEP1 RPS6 NECTIN2 SNX3 SLC1A3 CSTA UGP2 RPL36 ANXA2 RBP4 GAMT HLA-DRA NDUFS2 SEC62 SPCS1 MGST3 RNF149 HK2 GJB1 REXO2 MIEN1 AKR1C4 YBX1 SNRPE MCUB DYNLT1 LRRFIP1 FAU NINJ1 PDXK PLA2G7 GNPDA1 C1orf122 CCL3 AKR1C2 TREM2 PERP PGK1 PRDX2 CRLS1 HLA-DRB1 SAMSN1 NKG7 JAML CYC1 FUCA1 SEC61B FOS LSM2 SF3B6 RARRES1 SQOR GDI2 CALD1 C1QA SHARPIN CLEC9A RPS26 AURKAIP1 IGFBP2 COXFA4L2 NACA2 IDH1 AK4 S100A13 TUBA1B HSD17B6 ATG2A ADH1B CFHR1 RPL37A RBMX RPS20 MMP12 MRPL22 SIK1 MYO1F SDC1 RPL4 P4HB PPP1R11 TUBG1 RPSA TMEM176A TUBB KCNMA1 CALU RGS1 LAMTOR1 COX5B PRDX1 IL18BP LY96 SLCO2B1 MVB12A MAT2A RPL22 OAZ1 TMED1 ABHD12 SLC25A37 NDUFB9 MAF TDP2 LIPA PHLDA1 GPNMB PTMS ELF3 APOC1 CRYBB1 CCNH S100A9 MGST1 TMEM141 ERH MRPL17 CCL3L3 TPM1 SEC11A HSP90B1 VAT1 YWHAH NCF4 TPM4 ACTA2 CISD3 PLOD1 HEXB TXNRD2 BCAP31 CCDC90B RPL34 RPS25 TMEM176B MRPL13 ENO1 GAGE1 CD276 MAT1A NDUFB2 CREG1 RPS12 CD63 RPS19 CDKN1B RPS13 NPL PSMD14 TRAPPC2L CCL16 SRGN MESD TRMT112 APOA2 CES1 HLA-DPB1 MRPS7 DHCR24 KRT18 EEF1D ISCA2 GAPT LRPAP1 OPTN CNOT6L FAM13A IFI6 CKB ATP6V1D SPR MSMO1 EIF3L DIO1 KNG1 TCEAL9 NR4A1 PLTP SCAND1 LPL COPRS COXFA4L3 RPL27 GRB2 UQCC2 MT-ATP8 DUSP23 PRMT9 DRAM1 TPM2 HSD17B14 PIH1D1 BCKDK METTL23 CLIC1 SLC2A2 HMGB3 F12 FCGR3A CMTM3 SLC12A5 CHPT1 ATP6V0B PPP1R15A RANBP1 TSPAN4 NOP53 CRHBP EVI2B FMNL2 RPL39 STUB1 RPS10 VAMP8 POLDIP2 IL18R1 CSF3R TSTD1 MRC1 EI24 CAPZB GSKIP ATP6V1F AMBP PSMB1 CP DDX21 SGK1 A2M RBM3 FCER1G MPST DYNLRB1 PCBD1 ZFP36L2 TRAPPC1 ALDOC DCTPP1 LAMP1 AGPAT2 HOMER1 RBM39 LST1 PMP22 RPS5 BOLA3 PSMC1 MRPL42 COX4I2 TMBIM6 TUBA4A GGH H3-3A KDELR2 DPY30 ACAA2 RPL21 VAMP4 APOC2 ERRFI1 STK17B RPN2 COL1A2 CXCL3 S100A6 UBE2V2 TSPAN8 BSG TMEM59 JMJD1C YPEL5 BAAT SLA2 POLR2L BCL2L1 RPS3A TMCO1 PPIB FNDC3B NPC2 NRP1 ATP6V0D2 LSM5 CAMK1 GSTA1 PGAM1 TRIP6 EPHX1 DEFB1 CD7 ETFB FLT3 PSMA4 MS4A4A BIRC5 PHB1 RPS28 TPMT TXNIP GZMA DAB2 PLIN2 TTC1 RPL13 TRIM47 NEDD8 CTSB BCAT1 COPS8 SOD1 AP2A2 PLVAP CALM3 ISOC2 PRR13 GBE1 SPARCL1 ATP6V1C1 RBP5 PLGRKT NBEAL1 ATP5MC3 PPP1CB AREG TIMM8B RPS27L MT-ND4L CAPZA2 S100A11 NDUFA2 SCCPDH CHMP2A RACK1 SERPINB9 C1R SELENOH ZYX FXYD6 SDC2 IL1RN RER1 ELF1 APOH PPP4C FAM162A GZMB PLA2G15 CD9 CTSA CLEC7A COX20 CHCHD10 APOM PHPT1 SH3GLB1 AOAH HACD3 INSR GPR35 HEXA PLSCR1 PON1 FN1 PKM VDR NME4 AADAC BTF3 DEPP1 SELENOP BCL7A FGL2 SNRPC ALDH1A1 UQCC5 TBXAS1 MTLN FKBP2 CYB5A HBEGF EFNA1 TMEM14A RPL23 PCOLCE2 UGT2B4 COX8A COA3 GALE AKR1C3 VTN NICOL1 COX6C TSC22D1 SEC11C CD5L HLA-DQA1 SMS HSBP1 MT-ND2 SLC29A3 ICAM1 GCHFR MANF CAPG IL4I1 NMUR1 ITGAM CLEC4G SDC4 RPL19 FMO5 F13A1 ALDH3A1 PKIB CCL4 RPL28 NENF BNIP3 COL4A2 RPL14 EIF3K IGF1 AMPD3 DDT ERO1A HILPDA RBX1 TTR MMP24OS ENY2 AP3S1 SLC29A1 UQCR10 SPP1 RPLP0 RPS15 SLAMF9 DYNLL1 AP2S1 ZEB2 TPT1 HERPUD1 MERTK NDUFAF3 SNX6 CCL2 PSMB3 MICOS10 COL4A1 TFPT ENO2 AGT RAMP1 RASSF5 ATP2B1 ARL1 PDCD5 DNMBP ITPA CXCR4 SNX2 EEF1G KHK ANGPTL4 CHI3L1 CYP17A1 RPL10 RAB1A APOA1 SLC25A3 TMEM37 UGDH RASGRP3 RPS16 NAP1L1 SAT1 CST7 SLAMF8 CITED2 SLC43A2 UROD TCN2 RPL7 TUBA1C CD68 CLEC12A RUNX3 GSTA2 ARHGAP26 SDF2L1 CNIH4 OTOA LAMTOR3 CTSW CCDC124 COA6 COMMD3 MRPS16 SLC38A1 PDAP1 RGCC ARL4A GCSH GDF15 COLEC12 COX6A1 CFL1 SERPINA6 SYAP1 RAB5C ARPC5 HDDC3 SCOC GPR171 RNASE1 OLR1 HGD RPL24 OST4 ADH1A RPL26 BHMT RPL38 TNFAIP6 P4HA2 MRPL41 SATB1 SERF2 CTSD RPL32 MDK ATP5MF VCP NME1 PFN1 CBR1 RPS27A STOML2 FAH RGS5 CUEDC2 IFI27L2 NR4A2 KDELR1 ASPH MTCH1 LGMN VPS29 MT-ND1 ADAMDEC1 COX14 NACA RPL5 LGALS1 SCARB2 GAPDH VDAC1 FDPS THBS1 ITIH3 MYDGF ANXA1 CNN3 RPLP1 PPDPF RPS8 ANG LMAN2 SCD LAMP2 NTAN1 APLP2 RPS17 GALM ACOT13 ICAM3 POMP VCX3A JKAMP C1QC PSMD8 NUCB1 TNS1 CELF2 PPA1 PTMA KRT10 VPS37B RPL23A HNRNPA1 MRPL40 PDIA6 PABPC4 CAP1 SLC40A1 C1S SPPL2A TMT1A CD82 REL PSMD4 GSTO1 SUMO1 TF MSRB2 TPD52 DDX5 PPIC PXMP2 ATP5MC2 PSAP BANF1 ANKRD22 PTTG1IP ILK MPC2 SH2D1A ITIH2 FABP4 HNRNPA1L2 MRPL28 CD14 HLA-DRB5 RPLP2 PDIA4 ATP6V0E1 LEAP2 NR4A3 PHACTR1 PDCD4 PDIA3 ALDOA ARHGAP18 POLR2I NDUFB8 SMIM15 MRPL27 AKR1C1 STX12 MRPL58 CD99 PLP2 EMC2 APOE SARAF GYPC RPL18A KLRF1 ADAM8 TYROBP ANAPC11 TALDO1 HSD17B2 FABP3 CCL7 NPIPB5 RILP EIF4A1 SLC38A6 UBA52 TMEM160 ZNF706 SERPING1 CTSZ ZFAND2A NAGK SLC2A5 SRP14 PTPN6 CXCL1 ACP2 SPIB UTRN PAGE5 MRPS2 NQO1 ITIH1 UBD NDUFA8 GLMP RPL3 RPS19BP1 FARP1 CXCL2 HSBP1L1 CYP2D6 BET1 KLRD1 GLB1 EIF3G ZNF90 NRP2 PEBP1 ACP5 YIF1A CCNB1 AKNA S100A10 SLC2A1 CYP27A1 LEFTY1 NDUFB3 ARID5A FAM3C IGFBP7 CD1E IRF4 APOB CLEC1B CTTN HEBP2 RPL15 FGG CSF2RA SPCS2 FTL PSMB7 SERPINB2 SERINC2 MT-ND3 IFITM2 RPS24 GABARAP IL2RA BLVRA RPS4X LGALS4 MCL1 SPARC CHMP5 PTGR1 GNLY CCL15 ATP6V1G1 AQP9 GSN EIF4B HIC1 TANK NUDC LGALS3 ACOX2 CLEC4M PSMC4 TMEM38B MRPL35 RPS23 CD48 IFNGR2 ELOC RPS14 RPS18 CISD1 UTS2
